Paper: PMC5893854
Source: Rummagene, which extracts columns of genes from supplementary tables. Genes are given as human symbols even where the study used another organism, and not in the table's order.

Column: fmolb-05-00027.nxml--Name
Caption: interaction sites were mapped to the lncRNA exons using bespoken perl script and BEDtools (v**2**)  List of the 70 RNA binding proteins derived from the respective databasesAGO1AGO2AGO3AGO4ALKBH5ATXN2C17ORF85/NCBP3C22ORF28/RTCBCAPRIN1CPSF1CPSF2CPSF3CPSF4CPSF6CPSF7CSTF2CSTF2TDGCR8EIF4A3ELAVL1/HUREWSR1EZH2FBLFIP1L1FMR1FOX2FUSFXR1FXR2HNRNPA1HNRNPA2B1HNRNPCHNRNPDHNRNPFHNRNPHHNRNPLHNRNPMHNRNPUIGF2BP1IGF2BP2IGF2BP3LIN28ALIN28BMETTL3MOV10NOP56NOP58NUDT21PTBP1PTBP1 and PTBP2PUM2QKIRBM10RBPMSRTCBSFRS1SRRM4TAF15TARDBP/TDP-43TIA1TIAL1TNRC6ATNRC6BTNRC6CU2AF65UPF1WDR33WTAPYTHDF2ZC3H7B
Genes (64): AGO2, HNRNPU, TNRC6C, CSTF2, RBFOX2, AGO4, HNRNPM, HNRNPL, EWSR1, SRSF1, NUDT21, TNRC6A, UPF1, HNRNPC, PTBP1, TAF15, YTHDF2, CPSF7, QKI, U2AF2, NOP58, IGF2BP3, ALKBH5, RBM10, LIN28A, FIP1L1, CPSF1, CPSF4, RTCB, HNRNPD, HNRNPA1, FBL, METTL3, CPSF2, HNRNPF, WTAP, ATXN2, TNRC6B, LIN28B, EIF4A3, FUS, RBPMS, CAPRIN1, DGCR8, CPSF3, HNRNPA2B1, IGF2BP2, FXR1, NOP56, TIA1, FXR2, PUM2, CSTF2T, TIAL1, WDR33, IGF2BP1, EZH2, ZC3H7B, SRRM4, AGO3, AGO1, CPSF6, FMR1, MOV10
